Source: Rummagene, which extracts columns of genes from supplementary tables. Genes are given as human symbols even where the study used another organism, and not in the table's order.

Genes (69): SP110 TRIM69 MX1 RIGI FGF19 LGALS9 MLKL PNPT1 HSH2D IFI44 SAMD9L OAS2 OAS3 NLRC5 BATF2 CD274 PLAAT2 DHX58 IFI44L HERC6 SAMD9 DDX60L IRF9 HERC5 CXCL10 GMPR IRF7 IFITM1 GBP1 PARP9 MX2 DDX60 IFIT3 ZBP1 REC8 IFITM3 ISG15 IFIT1 XAF1 HELZ2 PARP12 PPM1K IFIT2 NICOL1 EIF2AK2 ETV7 OAS1 OASL GBP4 TYMP TNFSF13B USP18 SLFN5 RSAD2 NT5C3A IFIH1 BST2 IFI6 IFI16 LAMP3 CXCL11 UBE2L6 TRIM5 EPSTI1 CMPK2 ISG20 STAT1 PARP14 SLC15A3
Column: mBio.00215-20-st004.xlsx-TI365-Organoid-1-Virus-Mock-DEG-Gene

Genes (76): OAS1 HELZ2 IFI35 ISG20 EPSTI1 OASL OAS2 IFI44L BATF2 SLFN5 IRF9 RTP4 ISG15 UBE2L6 CD274 IFI44 SAMD9L RSAD2 PLAAT2 LY6E HERC5 GBP1 NT5C3A IFI16 SP110 IFITM1 DNA2 EVA1B RIGI ZBP1 IFI6 HERC6 LGALS9 PARP9 MX1 HSH2D IFITM3 ETV7 GMPR USP18 TNFSF13B BST2 MX2 DDX60 MT2A IFIT2 PARP14 IFIH1 NSG1 TGIF2-RAB5IF REC8 XAF1 PPM1K SAMD9 IFIT1 TRIM69 CXCL11 DDX60L SLC25A28 FGF19 GBP4 IRF7 DHX58 MLKL IFIT5 NLRC5 OAS3 LAMP3 APOL1 TRIM5 LAP3 SLC15A3 CMPK2 STAT1 CXCL10 IFIT3
Column: mBio.00215-20-st004.xlsx-TI365-Organoid-1-Virus-UV-DEG-Gene

Genes (155): PLSCR1 PHF11 ADAR PSMB9 TRIM22 TRIM56 UBA7 CXCL11 NMI SAMD9L CX3CL1 APOBEC3A STAT2 SMCHD1 BMAL2 MX2 TRIM25 RASGRP3 IFIT2 TPGS1 USP18 UBA6 BATF2 PARP12 LY6E ISG15 MX1 XAF1 PML GMPR FBXL15 PLAAT2 RSAD2 LAP3 GTPBP1 RIGI NOS2 APOL2 PARP14 NOCT RNF213 ZBP1 APOL6 CIMAP1B PLEKHA4 UBE2L6 SERPINB9 SLC15A3 TRIM21 CMPK2 TREX1 IFITM1 SECTM1 NT5C3A APOL1 IRF1 EPSTI1 APOBEC3F TMEM132A MYD88 SLFN5 PLAAT4 PPM1K DDX60 IFI35 ISG20 RFX5 LAMP3 ST20-MTHFS FSTL1 PXK MLKL IFI6 TAP1 ETV7 MIF TLR3 POLR2J2 SP100 OAS2 TCHP IL15RA ZCCHC2 TYMP AQP12A MAP2 ICAM1 HERC5 THEMIS2 TRANK1 DDX60L IFIT1 SP140L GBP1 SEMA7A HERC6 HSH2D SHFL PARP10 REC8 FAM111A OAS3 IFIH1 EIF2AK2 CMTR1 IFI16 SP110 BST2 HELZ2 TTC36 TRIM34 SLC25A28 OASL STARD5 NUB1 CNP IRF7 RBM43 DTX3L IRF9 CD274 ZNFX1 NLRC5 TNFSF13B OAS1 TAP2 PSMB8 CXCL10 GBP4 BTC ZC3HAV1 XRN1 STAT1 IFIT5 IFITM3 IFIT3 RTP4 DAPP1 CSRNP1 TRIM69 TRIM5 DUOX2 PARP9 SAMD9 TMEM160 IFI44L NICOL1 LGALS9 PNPT1 IFI27 DHX58 DNAJC6 PCSK1N MT2A IFI44
Column: mBio.00215-20-st004.xlsx-TI006-Organoid-2-Virus-Mock-DEG-Unnamed_0

Genes (141): CD274 TRIM34 DDX60 DNAJC6 PSMB10 RTP4 PLAAT4 ZG16 IFI16 TYMP UBA7 SHISA5 ZC3HAV1 APOL1 HERC5 USP18 THEMIS2 SECTM1 GBP1 PHF11 PARP12 AKAP7 MX2 ISG15 IFI27 APOBEC3F OAS3 CXCL11 SP100 ETV7 STARD5 APOL6 OASL PSMB9 TRIM21 IFI44 SAMD9 CMPK2 REC8 PARP10 TREX1 LGALS9 PLAAT2 TRIM22 TNFSF10 ACOT7 NLRC5 OAS2 IFITM2 PXK HLA-F NUB1 MT2A FANCA CMTR1 EIF2AK2 LY6E IFITM3 RNF213 XAF1 DTX3L NMI CX3CL1 TAP1 PSME2 BATF2 PLEKHA4 ZNFX1 LAMP3 HERC6 CNP PRKD2 SHFL RIGI ISG20 APOBEC3A IFIT1 SP110 HELZ2 IFITM1 SAMD9L PSMB8 MYD88 TNFSF13B SLC25A28 IFI44L IRF7 MX1 STAT1 NEURL3 NT5C3A TCHP IRF9 RMI2 BST2 ADAR UBE2L6 IL15RA IFI35 TRIM5 SAA1 TAP2 IFIT2 DHX58 HSH2D CXCL10 IFIT5 GMPR ZBP1 TRIM69 IFI6 MLKL PLSCR1 PARP8 CCL4L2 PARP9 LAP3 IFIH1 PARP14 APOL2 DDX60L CASP1 PNPT1 IFIT3 PPM1K GSDMB NOS2 TMEM140 EPSTI1 SLC15A3 RBM43 BTC RSAD2 GBP4 DDO OAS1 CIMAP1B MOB3C SLFN5 CFB PML
Column: mBio.00215-20-st004.xlsx-TI006-Organoid-2-Virus-UV-DEG-Unnamed_0

Genes (156): APOBEC3F TCHP DTX3L CMPK2 SLC25A28 TREX1 DAPP1 TRIM5 CXCL11 ST20-MTHFS ZBP1 SMCHD1 STAT2 IFIT1 IFIT5 GBP4 TTC36 SERPINB9 SLFN5 TNFSF13B IFI35 SLC15A3 IFI27 MX1 PPM1K SAMD9L ISG15 IRF9 IFITM1 DUOX2 IRF1 DNAJC6 TPGS1 NICOL1 SP110 RIGI APOL1 RNF213 TYMP NOCT PSMB8 HERC5 HELZ2 DDX60L UBA6 SECTM1 CIMAP1B TRIM34 APOL6 GBP1 NOS2 PARP9 MLKL TRIM56 IFIH1 UBE2L6 HERC6 ZNFX1 PLAAT4 XRN1 LGALS9 RASGRP3 IFI44L IFIT2 IL15RA RSAD2 OASL MX2 OAS2 TRIM25 RBM43 BST2 IFI44 HSH2D STARD5 LAP3 ZC3HAV1 TMEM160 IFIT3 BTC USP18 XAF1 SP100 TRANK1 ADAR TLR3 ETV7 FBXL15 PLAAT2 IFI6 TAP1 PARP14 APOL2 EIF2AK2 ISG20 ICAM1 OAS1 NUB1 MYD88 IFI16 SHFL LAMP3 SP140L MT2A DDX60 AQP12A SAMD9 PML TRIM21 PNPT1 SEMA7A FSTL1 PARP10 MIF POLR2J2 IRF7 DHX58 MAP2 NMI IFITM3 NLRC5 BMAL2 TAP2 FAM111A RTP4 PXK REC8 LY6E APOBEC3A PLSCR1 GMPR PHF11 RFX5 PCSK1N TRIM22 CD274 TRIM69 PSMB9 CSRNP1 UBA7 CMTR1 CNP OAS3 EPSTI1 BATF2 ZCCHC2 CX3CL1 GTPBP1 PARP12 TMEM132A CXCL10 NT5C3A FGF19 STAT1 PLEKHA4 THEMIS2
Column: mBio.00215-20-st004.xlsx-Organoid_comparison-Mock-Genes

Paper: PMC7078467
